Paper: PMC4683744
Gene lists read by software from the paper's tables and supplementary files (Rummagene). Names were converted to human gene symbols, whatever the organism studied; row order is not kept.

Column: 12864_2015_Article_2323.nxml--Control
Caption: Many type I interferon-stimulated genes [16–18] were upregulated (Table **4**)  Type I interferon-stimulated genes differentially expressed in KD compared with childhood control coronary arteriesADAMDEC1AIM2ANKRD22APOBEC3GAQP9BTN3A3C15orf48CCL5CD69CD74CLEC2BCLEC4DCLEC4ECXCL9CXCR4EPSTI1FAM46CGBP2GBP5GKHLA-FHSH2DIFI30IFI44IFI44LIFIT2IL1RNMSR1MT1HMX1MX2NCF1OAS1OAS2OLR1RGS1RSAD2STAP1TAGAPTFECTNFSF13BXAF1ZBP1AGPAT9CES1FNDC4MT1MSAA1
Genes (8): C12orf57 C2 C3 C4A C5 C6 C7 C9

Column: 12864_2015_Article_2323.nxml--Gene
Genes (47): ADAMDEC1 AIM2 ANKRD22 APOBEC3G AQP9 BTN3A3 CCL5 CD69 CD74 CES1 CLEC2B CLEC4D CLEC4E COXFA4L3 CXCL9 CXCR4 EPSTI1 FNDC4 GBP2 GBP5 GK HLA-F HSH2D IFI30 IFI44 IFI44L IFIT2 IL1RN MSR1 MT1H MT1M MX1 MX2 NCF1 OAS1 OAS2 OLR1 RGS1 RSAD2 SAA1 STAP1 TAGAP TENT5C TFEC TNFSF13B XAF1 ZBP1
